Paper: PMC2266992
Source: Rummagene, which extracts columns of genes from supplementary tables. Genes are given as human symbols even where the study used another organism, and not in the table's order.

Column: pone.0001882.s007.xls-Sheet1-qRT-PCR_primers
Caption: promoter regions of the CD10, CD20, CD33 or MPO genes (for primer sequences see **Table S2**)  Primer sequences(0.05 MB XLS)  Click here for additional data file
Genes (40): TNFRSF9, FLT4, AKR1C2, WNT16, HSPB2, MPO, CD19, ZNF454, HPRT1, FER, ZFP2, DNAJB6, TP53, HOXA1, IRF2, CDK6, CD109, WT1, PAX8, DOCK5, PAX5, POU4F1, MME, MEIS1, BMP6, TNFRSF1B, RAB33B, WNT9A, CXCL5, LTB4R, ZBTB11, CSF2, GAS7, GAPDH, DOCK8, CDK7, CXCL1, MYCN, CD33, BRCA2
